Gene lists read by software from the paper's tables and supplementary files (Rummagene). Names were converted to human gene symbols, whatever the organism studied; row order is not kept.

Genes (6): MAB21L3, ACKR2, DIO3, CENPX, UBA7, DIO2
Column: elife-71339-fig3-figsupp2-data1.xlsx-Sheet1-Unnamed_10
Caption: Raw data from photoautotrophic growth of different ferredoxin (fx) and the flavodoxin (isiB) deletion mutant as indicated in comparison to the wild type (WT)

Paper: PMC8887894
